Paper: PMC12534490 (part 3 of 4)
Source: Rummagene, which extracts columns of genes from supplementary tables. Genes are given as human symbols even where the study used another organism, and not in the table's order.

Column: 41598_2025_20307_MOESM1_ESM.xlsx-Table_S6-Glyoxylate_and_Dicarboxylate_Metabolism
Genes (28): HOGA1, CS, AMT, DLD, SHMT1, AGXT, PGP, CAT, GLUL, ACO1, SHMT2, HAO2, AFMID, MDH1, PCCA, MCEE, GRHPR, PCCB, ACAT2, MDH2, HAO1, ACO2, MMUT, HYI, GCSH, ACAT1, GLYCTK, GLDC

Column: 41598_2025_20307_MOESM1_ESM.xlsx-Table_S6-Propanoate_Metabolism
Genes (32): ABAT, ACAT1, ACACA, ACSS1, SUCLG2, ACSS2, MCEE, DBT, PCCA, HADHA, LDHAL6A, ALDH6A1, BCKDHB, LDHC, SUCLG1, LDHA, EHHADH, BCKDHA, DLD, ACADM, LDHB, LDHAL6B, PCCB, MMUT, ECHDC1, MLYCD, ECHS1, ACAT2, ACACB, SUCLA2, HIBCH, ACSS3

Column: 41598_2025_20307_MOESM1_ESM.xlsx-Table_S6-Butanoate_Metabolism
Genes (28): HADHA, ACSM2A, HMGCS2, ACADS, ACSM6, ACSM1, AACS, ACSM4, OXCT2, ECHS1, ACSM5, L2HGDH, HMGCL, ACSM2B, GAD2, ACSM3, ACAT2, BDH1, HADH, ABAT, HMGCLL1, ALDH5A1, GAD1, ACAT1, OXCT1, HMGCS1, EHHADH, BDH2

Column: 41598_2025_20307_MOESM1_ESM.xlsx-Table_S6-Inositol_Phosphate_Metabolism
Genes (71): MTMR7, MTMR8, TPI1, IPPK, IPMK, SYNJ1, PIK3C2G, MTMR4, MTMR6, BPNT2, IMPA2, PIK3CB, PIP4K2C, PI4K2B, ITPK1, PIP5K1B, PIK3CD, PIP5K1C, PLCB2, PIP4K2B, PI4K2A, MINPP1, PIK3C3, PIKFYVE, PLCH1, PLCD4, INPP5D, ITPKA, MTMR2, PLCH2, INPP5B, ITPKC, OCRL, PIP5KL1, MTMR14, PI4KB, PLCG2, MTMR3, PLCD3, PLCB4, ISYNA1, PTEN, SYNJ2, PI4KA, PLCB1, INPPL1, PLCB3, MTMR1, MIOX, MTM1, INPP4A, PIK3C2A, INPP5E, PIP4K2A, INPP5A, PLCE1, ALDH6A1, INPP4B, INPP5J, PLCG1, PLCD1, INPP5K, PIP5K1A, PLCZ1, CDIPT, IMPA1, PIK3C2B, PIK3CA, PIK3CG, INPP1, ITPKB

Column: 41598_2025_20307_MOESM1_ESM.xlsx-Table_S6-Oxidative_Phosphorylation
Genes (133): ATP5PF, PPA1, NDUFB11, ATP6V0A4, COX7B2, UQCRH, ATP5F1B, MT-CYB, NDUFA3, MT-ATP8, MT-ATP6, ATP6V1C2, NDUFS7, NDUFA1, NDUFB10, NDUFA12, NDUFS5, ATP5MC1, ATP5PB, UQCRC2, COX7A2L, ATP5F1A, COX4I2, NDUFS8, NDUFA7, NDUFB6, COX6A1, ATP6V0E2, ATP5ME, ATP6V1H, ATP5MC3, MT-ND4L, ATP5F1D, ATP4A, ATP6V0C, ATP6V1E1, MT-CO2, ATP4B, LHPP, UQCR10, NDUFB4, ATP6V0B, ATP6V1F, ATP5MC2, NDUFB9, SDHA, MT-ND3, NDUFA8, ATP12A, COX7C, UQCR11, COX15, NDUFV2, ATP6V0E1, NDUFB1, COX5A, ATP6V1C1, NDUFC1, MT-ND4, COX7B, UQCRC1, ATP5MF, SDHC, UQCRFS1, ATP5MG, NDUFB8, NDUFS4, TCIRG1, ATP5F1E, COX5B, MT-CO3, NDUFA9, COX6B1, ATP6V0D2, NDUFA10, NDUFA2, COX17, COX10, NDUFB7, NDUFV1, CYC1, NDUFC2, NDUFC2-KCTD14, NDUFS3, COX6A2, MT-CO1, UQCRB, NDUFAB1, ATP6V1B2, NDUFA5, COX7A2, ATP6V0A1, UQCRQ, ATP6V1G2, NDUFS6, ATP6V1G1, ATP6V1D, ATP6V1A, ATP6V1B1, COX6B2, MT-ND6, NDUFB5, ATP5PD, NDUFS1, ATP6V1E2, NDUFA6, ATP6V1G3, UQCRHL, MT-ND5, NDUFB2, NDUFA13, NDUFB3, ATP6V0A2, SDHB, NDUFS2, NDUFV3, COX4I1, COXFA4L2, ATP6AP1, COX7A1, SDHD, MT-ND2, ATP5PO, ATP5F1C, COX8A, COX6C, ATP6V0D1, NDUFA11, COX8C, PPA2, COXFA4, MT-ND1, COX11

Column: 41598_2025_20307_MOESM1_ESM.xlsx-Table_S6-Nitrogen_Metabolism
Genes (17): CA3, CA2, GLUL, CA5B, CA8, CA5A, CA9, CA1, CA6, CA14, GLUD2, CA7, CA13, GLUD1, CA12, CPS1, CA4

Column: 41598_2025_20307_MOESM1_ESM.xlsx-Table_S6-Sulfur_Metabolism
Genes (10): CYCS, TST, BPNT1, ETHE1, PAPSS2, SQOR, SUOX, BPNT2, PAPSS1, MPST

Column: 41598_2025_20307_MOESM1_ESM.xlsx-Table_S6-Steroid_Biosynthesis
Genes (20): DHCR24, SOAT1, SOAT2, NSDHL, HSD17B7, SC5D, EBP, CYP2R1, CYP27B1, SQLE, CYP24A1, CYP51A1, FDFT1, LSS, LIPA, TM7SF2, DHCR7, MSMO1, CEL, FAXDC2

Column: 41598_2025_20307_MOESM1_ESM.xlsx-Table_S6-Primary_Bile_Acid_Biosynthesis
Genes (16): ACOX2, CYP7B1, AKR1C4, BAAT, CH25H, CYP39A1, CYP7A1, AKR1D1, CYP27A1, SCP2, SLC27A5, HSD17B4, HSD3B7, AMACR, CYP8B1, ACOT8

Column: 41598_2025_20307_MOESM1_ESM.xlsx-Table_S6-Steroid_Hormone_Biosynthesis
Genes (58): AKR1C4, AKR1D1, UGT1A8, HSD17B12, UGT1A4, UGT1A10, CYP11A1, CYP2E1, HSD17B6, UGT1A6, STS, CYP1A2, UGT2B15, HSD17B3, CYP3A7, HSD17B2, CYP1B1, AKR1C1, UGT1A3, COMT, UGT2B4, AKR1C3, UGT2B17, SULT2B1, SRD5A3, UGT1A5, HSD11B1, CYP7B1, SRD5A2, UGT2B10, UGT2A1, CYP3A4, CYP11B2, HSD17B7, SULT1E1, HSD3B1, UGT2B11, CYP17A1, UGT1A1, UGT1A9, HSD3B2, CYP21A2, CYP3A5, CYP19A1, UGT2A2, CYP11B1, HSD17B8, HSD11B2, SRD5A1, CYP3A7-CYP3A51P, CYP7A1, UGT2B7, CYP1A1, AKR1C2, UGT1A7, UGT2B28, HSD17B1, UGT2A3

Column: 41598_2025_20307_MOESM1_ESM.xlsx-Table_S6-Glycerolipid_Metabolism
Genes (59): AKR1B1, AGK, ALDH1B1, DGKK, AGPAT3, MBOAT2, LIPC, DGAT1, MGLL, DGKA, AGPAT4, AGPAT1, LIPG, GPAT3, MBOAT1, GPAM, AGPAT2, GK2, DGKE, ALDH3A2, PNLIPRP3, MOGAT1, CEL, DGKH, ALDH7A1, PLPP3, MOGAT3, PNLIPRP1, AKR1B10, LPL, PNLIPRP2, LCLAT1, PLPP2, GPAT2, DGAT2, LPIN1, GPAT4, DGKG, AGPAT5, GLYCTK, DGKD, LPIN3, DGKZ, GLA, PNPLA3, PNLIP, DGKQ, TKFC, MOGAT2, LPIN2, LIPF, ALDH9A1, DGKI, PLPP1, GK, AKR1A1, PNPLA2, DGKB, ALDH2

Column: 41598_2025_20307_MOESM1_ESM.xlsx-Table_S6-Glycerophospholipid_Metabolism
Genes (94): LPIN1, ETNPPL, DGKH, MBOAT7, PLD2, LPIN2, PISD, SELENOI, PLA2G2F, DGKD, PLPP3, AGPAT1, ETNK2, PLD4, CDIPT, DGKA, PLA2G2E, PCYT1B, LPCAT4, PLA2G10, PLA2G4D, DGKQ, GPD2, CHKB, PTDSS2, GPAT3, CEPT1, DGKB, PLPP2, LYPLA2, ACHE, PLA2G2D, LPCAT2, PCYT2, PLA2G4A, PLA2G3, DGKG, PNPLA6, PLA2G12A, PCYT1A, DGKZ, PLA2G4E, PLA2G12B, PLD3, LPCAT1, PLA2G4B, ADPRM, GNPAT, PNPLA7, PLAAT3, LCAT, PLA2G4F, CDS1, PGS1, MBOAT1, LPGAT1, PLB1, GPD1, PEMT, GPD1L, AGPAT5, GPAT4, GPAT2, PLA2G6, AGPAT4, CHKA, PLA2G4C, CDS2, PLA2G1B, JMJD7-PLA2G4B, CHAT, LYPLA1, LPIN3, PHOSPHO1, AGPAT2, PLPP1, DGKE, DGKK, PLA2G2C, PLD1, LCLAT1, AGPAT3, GPCPD1, CHPT1, PLA2G2A, LPCAT3, PLA2G5, MBOAT2, PLA2G15, ETNK1, GPAM, CRLS1, DGKI, PTDSS1

Column: 41598_2025_20307_MOESM1_ESM.xlsx-Table_S6-Ether_Lipid_Metabolism
Genes (45): PLA2G6, CHPT1, PLA2G12B, PLA2G1B, PAFAH1B2, PLA2G2A, PLB1, AGPS, ENPP6, LPCAT1, PLA2G4E, JMJD7-PLA2G4B, PAFAH2, PLA2G10, PAFAH1B3, LPCAT4, PLA2G4F, ENPP2, PLD2, PLPP2, PLA2G2F, PLA2G2E, TMEM86B, PLA2G4D, GAL3ST1, SELENOI, PLA2G4A, PLA2G2C, PAFAH1B1, PLD4, PLAAT3, PLA2G4B, CEPT1, PLA2G12A, PLA2G3, UGT8, PLA2G7, PLD1, PLPP1, LPCAT2, PLA2G2D, PLPP3, PLD3, PLA2G4C, PLA2G5

Column: 41598_2025_20307_MOESM1_ESM.xlsx-Table_S6-Shingolipid_Metabolism
Genes (47): GAL3ST1, UGT8, GBA1, SPHK2, ASAH1, NEU2, SPTLC1, CERS3, NEU1, SGMS2, SMPD1, NEU3, CERS4, ACER3, CERS5, CERS2, PLPP2, ASAH2, NEU4, SPHK1, SMPD2, CERK, GBA2, SGPP1, ARSA, DEGS1, DEGS2, SGPP2, KDSR, CERS1, SGMS1, PLPP1, SPTLC3, ACER1, GALC, ENPP7, GLA, SGPL1, CERS6, SMPD4, UGCG, ACER2, PLPP3, SMPD3, SPTLC2, B4GALT6, GLB1

Column: 41598_2025_20307_MOESM1_ESM.xlsx-Table_S6-Arachidonic_Acid_Metabolism
Genes (62): PLA2G5, GPX1, CYP4A11, PLA2G2F, GPX8, ALOX15, PTGDS, PLA2G3, PTGS2, PLA2G4D, JMJD7-PLA2G4B, PTGES, LTA4H, ALOX5, CYP4F2, PLA2G4A, PLA2G2A, CYP4F8, PLA2G12B, CYP2C8, PLA2G2C, GGT1, CBR1, ALOX15B, PLA2G12A, CYP4F3, GPX7, PLA2G4C, GPX5, PRXL2B, CYP2E1, EPHX2, PTGIS, PLA2G4E, PLA2G1B, PLA2G2E, CYP2C19, AKR1C3, CYP2B6, PLA2G6, PTGS1, GGT5, CYP2C9, PLAAT3, PTGES3, PLA2G4B, LTC4S, PLA2G2D, CBR3, PLB1, TBXAS1, GPX3, CYP2U1, PTGES2, HPGDS, GPX6, PLA2G4F, CYP2J2, GPX2, ALOX12B, ALOX12, PLA2G10

Column: 41598_2025_20307_MOESM1_ESM.xlsx-Table_S6-Linoleic_Acid_Metabolism
Genes (29): PLA2G4C, JMJD7-PLA2G4B, PLA2G4A, PLA2G4B, PLA2G5, ALOX15, PLA2G1B, PLA2G12B, PLA2G6, CYP2J2, PLA2G2E, PLA2G4F, PLA2G10, CYP2C9, PLA2G4E, PLA2G2F, PLA2G12A, PLA2G2C, PLAAT3, PLA2G3, CYP3A4, PLA2G2A, CYP1A2, CYP2C19, PLB1, CYP2E1, PLA2G4D, CYP2C8, PLA2G2D

Column: 41598_2025_20307_MOESM1_ESM.xlsx-Table_S6-alpha_Linoleic_Acid_Metabolism
Genes (25): FADS2, PLA2G2E, PLA2G2F, PLA2G2D, ACAA1, PLA2G12B, PLAAT3, ACOX3, PLA2G4F, PLA2G1B, PLA2G6, PLA2G4B, PLA2G5, PLA2G3, PLA2G10, PLB1, PLA2G4E, JMJD7-PLA2G4B, PLA2G4C, PLA2G4A, PLA2G2A, PLA2G2C, PLA2G12A, ACOX1, PLA2G4D

Column: 41598_2025_20307_MOESM1_ESM.xlsx-Table_S6-Biosynthesis_of_Unsaturated_Fatty_Acids
Genes (23): ELOVL2, FADS1, HACD1, HACD4, ACOT1, ACAA1, PECR, HACD2, ELOVL5, ACOX1, ACOT7, SCD, TECR, ACOT2, BAAT, ELOVL6, HSD17B12, ACOT4, ACOX3, FADS2, HACD3, SCD5, HADHA

Column: 41598_2025_20307_MOESM1_ESM.xlsx-Table_S6-Purine_Metabolism
Genes (173): NME4, ADCY2, ADCY10, AK6, PDE8A, NME6, POLD2, PDE11A, POLR3K, POLR1B, POLR3C, ENTPD2, PGM1, AK9, POLR2J2, DGUOK, PDE4C, PDE5A, PAPSS2, ADSL, NUDT16, POLR2E, FHIT, ADCY5, NT5E, NPR2, NT5C3B, POLR3D, POLR2F, NME7, GMPR, POLD3, PRIM1, PAPSS1, PDE1C, GDA, AK3, POLR1E, AK2, AK8, ENTPD8, AK1, POLA1, GUK1, PDE4A, ADCY6, POLA2, ADCY3, ENTPD1, NT5C1A, PRPS1L1, PDE7A, POLR2B, ENPP4, POLR1C, NT5M, ALLC, CANT1, PDE6G, POLR2G, POLR2J3, POLR2C, XDH, PPAT, NT5C2, ADSS2, RRM2, POLR3G, NUDT2, HPRT1, POLR1A, GUCY1A2, PDE1B, POLR2H, PDE9A, IMPDH1, PKLR, POLR3A, ADA, PDE6C, PDE8B, RRM1, DCK, NT5C1B-RDH14, PNPT1, AMPD3, AMPD1, ADCY1, POLR3H, NUDT9, POLR3F, ITPA, GMPS, HDDC3, ENTPD6, IMPDH2, POLR2D, PDE6H, GART, POLR1F, PDE3B, AK7, PDE4D, NUDT5, ENPP1, POLR2I, PNP, POLR2A, PDE3A, NME2, ENTPD5, PDE1A, AK4, GUCY2D, PRPS2, POLR2L, GUCY2F, ADCY8, NTPCR, POLR1H, POLE2, URAD, POLD1, NME3, PDE6B, AK5, PRIM2, PDE4B, PGM2, POLR3GL, NT5C3A, AMPD2, PDE6D, POLE, POLE4, ADCY7, ENTPD4, PKM, POLR3B, PRPS1, PDE7B, APRT, GUCY1A1, NME1, POLR1D, PDE10A, ADK, NT5C1B, ENTPD3, POLD4, NT5C, POLR2K, POLR3E, ENPP3, PAICS, POLR2J, NME1-NME2, GMPR2, ADCY4, ATIC, NPR1, PDE6A, RRM2B, ADCY9, PFAS, PDE2A, ADPRM, ADA2, GUCY2C, ADSS1, PRUNE1, GUCY1B1, POLE3

Column: 41598_2025_20307_MOESM1_ESM.xlsx-Table_S6-Pyrimidine_Metabolism
Genes (104): POLR3C, POLR1B, NT5C1B, POLA1, POLR3A, POLE3, NT5C2, PRIM1, POLR1F, POLR2J2, DHODH, POLR2D, POLE4, NT5C1A, POLR2F, ENTPD3, PNPT1, POLR3F, UPP2, ENTPD4, NT5M, POLR2C, POLE2, CMPK1, ENTPD8, NME7, DCTD, NME1, TK1, ENTPD5, POLR2H, TXNRD2, DUT, ENTPD6, NT5C3A, TK2, NT5C3B, NME3, CANT1, POLR3G, POLD1, DTYMK, TXNRD1, UMPS, POLR1E, POLR1D, POLD4, CTPS2, CAD, ENPP1, UPB1, CMPK2, POLR2J3, RRM1, POLR2K, RRM2, POLR1A, POLR2E, DPYD, POLR3GL, POLR2L, DCK, DPYS, POLR3H, POLA2, UPP1, POLR3K, POLR2J, ENTPD1, POLR3E, NT5E, POLR3B, UCK2, TYMS, POLR2I, UCKL1, NME6, ENPP3, POLR2A, CTPS1, POLR1H, UPRT, POLR2B, POLD3, NT5C, POLR1C, PRIM2, TYMP, POLE, NUDT2, DCTPP1, NME2, PNP, POLR3D, POLD2, TXNRD3, RRM2B, NME1-NME2, NME4, POLR2G, AK9, CDA, UCK1, NT5C1B-RDH14

Column: 41598_2025_20307_MOESM1_ESM.xlsx-Table_S6-Alanine__Aspartate_and_Glutamate_Metabolism
Genes (35): RIMKLA, RIMKLB, GFPT2, GLUD2, ASL, ASPNAT, GAD1, ABAT, GLUL, GLS, ALDH4A1, AGXT2, PPAT, ASS1, GOT2, ALDH5A1, CAD, AGXT, GPT, GPT2, GLS2, ASNS, ADSS2, DDO, GLUD1, GAD2, GOT1, ASPA, IL4I1, CPS1, FOLH1, GFPT1, NIT2, ADSS1, ADSL

Column: 41598_2025_20307_MOESM1_ESM.xlsx-Table_S6-Glycine__Serine_and_Threonine_Metabolism
Genes (39): ALDH7A1, GLYCTK, SRR, CTH, SDS, SHMT2, CHDH, GCAT, CBS, BPGM, PGAM2, SARDH, GATM, AMT, PSAT1, DAO, AGXT, PGAM4, PHGDH, GAMT, ALAS1, DMGDH, GRHPR, PIPOX, MAOA, MAOB, SHMT1, SDSL, PGAM1, GCSH, GNMT, BHMT, AGXT2, AOC3, ALAS2, AOC2, DLD, PSPH, GLDC

Column: 41598_2025_20307_MOESM1_ESM.xlsx-Table_S6-Cysteine_and_Methionine_Metabolism
Genes (44): ENOPH1, GOT2, MPST, ADI1, BHMT, GSS, DNMT3A, MTR, BCAT1, AMD1, MRI1, MDH1, GOT1, LDHA, TAT, AHCYL2, TST, CTH, AHCYL1, MTAP, GCLM, LDHB, DNMT3B, SDS, GCLC, IL4I1, MAT2A, CDO1, LDHAL6A, APIP, DNMT1, LDHC, SMS, BCAT2, MAT2B, AHCY, BHMT2, SDSL, AGXT2, SRM, CBS, LDHAL6B, MDH2, MAT1A

Column: 41598_2025_20307_MOESM1_ESM.xlsx-Table_S6-Valine__Leucine_and_Isoleucine_Degradation
Genes (48): MMUT, IVD, ACADS, OXCT1, AACS, ACAA2, BCKDHB, ALDH6A1, ALDH7A1, HADHA, ECHS1, PCCB, ALDH1B1, AGXT2, ACADM, ACAA1, DLD, ACAT1, ACAT2, HMGCL, AOX1, ALDH3A2, HMGCS1, HMGCLL1, MCCC1, ACADSB, DBT, PCCA, IL4I1, AUH, ACSF3, BCAT2, ABAT, ACAD8, HMGCS2, HIBADH, HSD17B10, BCKDHA, MCEE, HADHB, ALDH9A1, HADH, HIBCH, EHHADH, MCCC2, BCAT1, OXCT2, ALDH2

Column: 41598_2025_20307_MOESM1_ESM.xlsx-Table_S6-Lysine_Degradation
Genes (59): ACAT2, PRDM7, ECHS1, KMT5C, NSD3, SETD3, HADH, HADHA, OGDHL, KMT2B, ALDH1B1, OGDH, SETMAR, SUV39H1, KMT2A, ACAT1, SETD7, ALDH9A1, KMT5A, SETD1A, CAMKMT, PHYKPL, AADAT, COLGALT1, NSD1, EHMT1, BBOX1, PRDM6, SUV39H2, KMT2D, EHHADH, ALDH3A2, KMT5B, SETDB2, ALDH2, PIPOX, PRDM9, AASS, SETD2, DOT1L, COLGALT2, EHMT2, SETD1B, HYKK, SETDB1, EZH2, DLST, EZH1, TMLHE, PLOD3, ASH1L, KMT2E, KMT2C, ALDH7A1, GCDH, PLOD1, PLOD2, NSD2, PRDM2

Column: 41598_2025_20307_MOESM1_ESM.xlsx-Table_S6-Arginine_Biosynthesis
Genes (21): GOT1, ARG1, ABHD14A-ACY1, GLUD1, GLS2, GLUL, GLS, ASS1, NOS3, GPT, GOT2, NOS2, GLUD2, CPS1, OTC, ASL, GPT2, ARG2, ACY1, NAGS, NOS1

Column: 41598_2025_20307_MOESM1_ESM.xlsx-Table_S6-Arginine_and_Proline_Metabolism
Genes (49): MAOB, LAP3, CNDP2, ALDH9A1, SAT1, ALDH18A1, GOT1, AGMAT, L3HYPDH, HOGA1, AZIN2, CKB, P4HA1, CKMT1B, PYCR3, P4HA3, DAO, MAOA, GAMT, CNDP1, PRODH2, ALDH2, CKMT1A, ALDH7A1, SRM, NOS3, SAT2, ODC1, NOS1, SMOX, ARG1, AOC1, OAT, ARG2, AMD1, ALDH1B1, NOS2, PYCR1, PRODH, CARNS1, ALDH3A2, CKMT2, P4HA2, ALDH4A1, GOT2, PYCR2, CKM, SMS, GATM

Column: 41598_2025_20307_MOESM1_ESM.xlsx-Table_S6-Histidine_Metabolism
Genes (24): DDC, ALDH2, MAOB, ALDH3A1, AOC1, HNMT, FTCD, MAOA, CNDP1, AMDHD1, ALDH3B1, CARNMT1, ASPA, ALDH1B1, UROC1, ALDH3A2, CARNS1, HDC, CNDP2, ALDH3B2, HAL, ALDH7A1, ALDH1A3, ALDH9A1

Column: 41598_2025_20307_MOESM1_ESM.xlsx-Table_S6-Tyrosine_Metabolism
Genes (35): AOC3, ADH1A, ADH5, COMT, GOT1, DDC, MAOA, TYRP1, ADH1B, AOX1, TAT, TYR, FAH, IL4I1, ADH7, DBH, ADH6, GOT2, MIF, FAHD1, TPO, ALDH3B1, AOC2, ALDH3A1, PNMT, HGD, TH, ALDH3B2, ADH4, HPD, DCT, MAOB, GSTZ1, ADH1C, ALDH1A3

Column: 41598_2025_20307_MOESM1_ESM.xlsx-Table_S6-Phenylalanine_Metabolism
Genes (17): DDC, AOC3, TAT, MAOA, AOC2, PAH, MAOB, GOT1, MIF, ALDH1A3, GOT2, IL4I1, ALDH3B2, GLYAT, HPD, ALDH3A1, ALDH3B1

Column: 41598_2025_20307_MOESM1_ESM.xlsx-Table_S6-Tryptophan_Metabolism
Genes (40): DDC, ACMSD, OGDHL, CYP1A1, AANAT, AOC1, IL4I1, CAT, OGDH, ACAT2, ALDH3A2, AADAT, ECHS1, GCDH, ALDH1B1, MAOB, TPH2, ASMT, HADHA, CYP1B1, HAAO, KYAT3, KMO, IDO2, ACAT1, MAOA, KYNU, AFMID, ALDH2, TPH1, INMT, CYP1A2, IDO1, EHHADH, TDO2, HADH, AOX1, KYAT1, ALDH7A1, ALDH9A1

Column: 41598_2025_20307_MOESM1_ESM.xlsx-Table_S6-Phenylalanine__Tyrosine_and_Tryptophan_Biosynthesis
Genes (5): GOT1, IL4I1, GOT2, TAT, PAH

Column: 41598_2025_20307_MOESM1_ESM.xlsx-Table_S6-Beta_Alanine_Metabolism
Genes (31): GADL1, CNDP2, AOC2, GAD1, AOC3, ALDH3B2, ALDH3A2, ABAT, ALDH7A1, UPB1, CARNS1, DPYS, SMS, SMOX, HIBCH, ALDH6A1, GAD2, ALDH1B1, MLYCD, ACADM, DPYD, HADHA, CNDP1, ALDH2, ALDH1A3, SRM, ALDH3B1, ECHS1, ALDH9A1, EHHADH, ALDH3A1

Column: 41598_2025_20307_MOESM1_ESM.xlsx-Table_S6-Taurine_and_Hypotaurine_Metabolism
Genes (11): GGT1, GAD2, GAD1, GGT7, GADL1, GGT5, CDO1, GGT6, ADO, BAAT, CSAD

Column: 41598_2025_20307_MOESM1_ESM.xlsx-Table_S6-Selenocompound_Metabolism
Genes (16): TXNRD2, INMT, PSTK, KYAT1, TXNRD3, MARS2, SEPHS2, PAPSS2, CTH, SEPHS1, PAPSS1, TXNRD1, SEPSECS, SCLY, MTR, KYAT3

Column: 41598_2025_20307_MOESM1_ESM.xlsx-Table_S6-Glutathione_Metabolism
Genes (53): RRM1, GSTA3, GSTO1, GSTM3, RRM2B, GPX6, GPX3, LAP3, ANPEP, GGT5, GSS, OPLAH, GSTM5, GSTP1, ODC1, GSTM1, GSTM2, IDH1, GGT6, GCLM, GGT7, GSTA2, GSTM4, GPX2, GPX4, MGST3, GGT1, GSTK1, GSTA4, PGD, GPX7, MGST2, HPGDS, GPX8, RRM2, SRM, G6PD, GSR, MGST1, GSTA1, GSTA5, TXNDC12, GSTT1, GSTO2, IDH2, GSTT2, NAT8, GPX5, SMS, GCLC, GPX1, GSTT2B, GGCT

Column: 41598_2025_20307_MOESM1_ESM.xlsx-Table_S6-N_Glycan_Biosynthesis
Genes (49): DPM2, ALG8, MAN1C1, STT3B, MAN1B1, MOGS, ALG5, MGAT2, ALG1, MAN1A1, ALG6, STT3A, DOLK, ALG11, MAN2A1, MGAT4A, B4GALT2, DDOST, MAN2A2, ALG10, ALG14, MGAT5B, ALG3, B4GALT3, DPM1, ALG13, RPN1, MGAT4B, DPM3, MGAT4C, DPAGT1, MGAT5, MGAT4D, DOLPP1, MAN1A2, FUT8, ALG9, ALG10B, ALG12, DAD1, MGAT3, ST6GAL1, RPN2, TUSC3, B4GALT1, ALG2, GANAB, MGAT1, ST6GAL2

Column: 41598_2025_20307_MOESM1_ESM.xlsx-Table_S6-Mucin_Type_O_Glycan_Biosynthesis
Genes (31): GALNT12, GALNTL5, ST3GAL2, GALNT13, GALNT8, GALNT14, GCNT3, C1GALT1, GALNT16, C1GALT1C1, GALNT3, GCNT4, GALNT17, B4GALT5, GCNT1, ST6GALNAC1, GALNT9, GALNT15, GALNT7, GALNT10, ST3GAL1, GALNT4, GALNT1, POC1B-GALNT4, GALNT2, B3GNT6, GALNTL6, GALNT5, GALNT11, GALNT6, GALNT18

Column: 41598_2025_20307_MOESM1_ESM.xlsx-Table_S6-Other_Types_of_O_Glycan_Biosynthesis
Genes (31): POMT2, B3GAT1, PLOD3, COLGALT2, EOGT, POMGNT1, B4GALT3, POMT1, FUT7, B4GALT1, FUT4, MGAT5B, ST6GAL1, GXYLT1, B3GALT4, ST3GAL3, B4GALT2, COLGALT1, FUT9, B3GLCT, B3GAT2, GXYLT2, POGLUT1, CHST10, OGT, RFNG, LFNG, MFNG, POFUT2, ST6GAL2, POFUT1

Column: 41598_2025_20307_MOESM1_ESM.xlsx-Table_S6-Glycosaminoglycan_Biosynthesis
Genes (54): NDST1, HS3ST3A1, HS3ST3B1, HS3ST2, CHST11, CHSY1, CHST2, NDST3, DSE, ST3GAL3, CHST3, EXT1, B3GALT6, HS2ST1, EXTL2, B4GAT1, B3GAT3, ST3GAL1, EXTL3, B4GALT2, CHST15, CHST14, CHST6, XYLT2, CHST7, NDST2, CHST12, FUT8, EXT2, CHPF, B4GALT7, HS6ST1, UST, B4GALT3, HS6ST2, XYLT1, B4GALT4, CHST13, B3GNT7, CSGALNACT1, CHST1, CHSY3, ST3GAL2, CHPF2, B3GNT2, B4GALT1, HS3ST5, GLCE, EXTL1, NDST4, HS6ST3, CHST4, HS3ST1, CSGALNACT2

Column: 41598_2025_20307_MOESM1_ESM.xlsx-Table_S6-Glycosaminoglycan_Degradation
Genes (19): HEXA, NAGLU, HYAL4, HEXB, GLB1, HYAL2, GALNS, HGSNAT, HYAL3, ARSB, GNS, GUSB, HPSE, SGSH, IDUA, IDS, HPSE2, SPAM1, HYAL1

Column: 41598_2025_20307_MOESM1_ESM.xlsx-Table_S6-Glycosphosphatidylinositol
Genes (25): PIGL, DPM2, GPLD1, PIGN, PIGY, PIGS, PIGM, PIGB, PIGO, PIGU, PIGT, PIGQ, PIGP, PIGW, PIGZ, PIGA, PIGK, PIGF, PIGX, PIGH, PIGV, GPAA1, PIGC, PIGG, PGAP1

Column: 41598_2025_20307_MOESM1_ESM.xlsx-Table_S6-Glycosphingolipid_Biosynthesis
Genes (46): GLB1, SLC33A1, B4GALT1, A4GALT, ST6GALNAC6, B3GNT3, FUT5, FUT3, FUT7, FUT6, ST8SIA5, B4GALT3, HEXA, ST6GALNAC3, ST3GAL6, B4GALNT1, FUT1, B4GALT4, B3GNT5, B3GALT4, FUT2, GCNT2, ST3GAL1, B3GNT4, B3GALT5, ST6GALNAC4, A3GALT2, FUT9, FUT4, ST3GAL5, B3GALT1, B3GNT2, ST3GAL3, B4GALT2, ST6GALNAC5, B4GAT1, NAGA, ABO, ST8SIA1, B3GALNT1, B3GALT2, GBGT1, ST3GAL2, GLA, ST3GAL4, HEXB

Column: 41598_2025_20307_MOESM1_ESM.xlsx-Table_S6-Other_Glycan_Degradation
Genes (18): NEU2, GBA2, HEXA, GLB1, NEU1, MAN2C1, NEU3, MANBA, FUCA1, MAN2B2, ENGASE, HEXB, FUCA2, AGA, GBA1, NEU4, HEXD, MAN2B1

Column: 41598_2025_20307_MOESM1_ESM.xlsx-Table_S6-Vitamin_B6_Metabolism
Genes (6): PNPO, PHOSPHO2, PDXK, AOX1, PSAT1, PDXP

Column: 41598_2025_20307_MOESM1_ESM.xlsx-Table_S6-Pantothenate_and_CoA_Biosynthesis
Genes (18): DPYD, DPYS, BCAT1, PANK2, PPCDC, UPB1, BCAT2, ENPP3, VNN1, ENPP1, VNN2, AASDHPPT, GADL1, PANK3, PPCS, PANK1, COASY, PANK4

Column: 41598_2025_20307_MOESM1_ESM.xlsx-Table_S6-Porphyrin_and_Chlorophyll_Metabolism
Genes (42): UGT2B4, UGT2B28, COX10, CPOX, HMOX2, FXN, UGT1A5, HCCS, UGT1A1, UGT2B7, UROD, CP, UGT1A9, UGT1A4, FECH, UGT1A6, HMBS, GUSB, UGT2B11, UGT2A3, EPRS1, ALAS1, BLVRA, HEPH, HMOX1, UGT1A8, UGT1A3, EARS2, COX15, UGT2B10, UGT2A1, BLVRB, ALAS2, UGT2B15, UGT2A2, UGT2B17, MMAB, UROS, UGT1A10, PPOX, ALAD, UGT1A7

Column: 41598_2025_20307_MOESM1_ESM.xlsx-Table_S6-Ubiquinone_and_other_Terpenoid_Quinone_Biosynthesis
Genes (11): NQO1, HPD, COQ5, GGCX, COQ2, COQ7, VKORC1, VKORC1L1, COQ3, COQ6, TAT

Column: 41598_2025_20307_MOESM1_ESM.xlsx-Table_S6-Terpenoid_Backbone_Biosynthesis
Genes (22): DHDDS, PCYOX1, PDSS1, PMVK, HMGCS2, IDI2, ICMT, GGPS1, ACAT2, HMGCS1, MVK, FDPS, ACAT1, RCE1, FNTB, ZMPSTE24, MVD, FNTA, NUS1, PDSS2, HMGCR, IDI1

Column: 41598_2025_20307_MOESM1_ESM.xlsx-Table_S6-Caffiene_Metabolism
Genes (5): CYP2A6, CYP1A2, NAT2, XDH, NAT1

Column: 41598_2025_20307_MOESM1_ESM.xlsx-Table_S6-Neomycin__Kanamysin_and_Gentamicin_Biosynthesis
Genes (5): HK2, HK1, HK3, HKDC1, GCK

Column: 41598_2025_20307_MOESM1_ESM.xlsx-Table_S6-Metabolism_of_Xenobiotics_by_Cytochrome_P450
Genes (73): UGT1A7, DHDH, GSTT1, GSTT2B, ADH1C, UGT2B10, CYP2F1, ALDH3B2, ADH1B, UGT2B15, CYP2A6, GSTP1, HSD11B1, UGT1A9, CYP2E1, ADH1A, CYP2B6, GSTK1, UGT1A10, CYP1B1, ADH6, GSTA3, GSTA4, CYP3A5, CYP1A1, GSTA1, UGT2B7, ADH5, EPHX1, UGT1A1, UGT1A6, GSTT2, ADH4, ADH7, HPGDS, UGT1A4, CBR3, GSTA2, GSTA5, UGT2A2, ALDH3A1, GSTM4, AKR7A3, ALDH3B1, UGT2B4, UGT1A8, GSTM2, ALDH1A3, CYP2S1, CYP3A4, CYP2C9, MGST2, CYP1A2, UGT2B11, MGST3, CBR1, GSTO1, CYP2A13, UGT2A1, UGT1A3, GSTM5, GSTO2, AKR1C1, GSTM3, UGT2B28, MGST1, AKR7A2, UGT2B17, UGT2A3, SULT2A1, UGT1A5, GSTM1, CYP2D6

Column: 41598_2025_20307_MOESM1_ESM.xlsx-Table_S6-Drug_Metabolism_by_Cytochrome_P450
Genes (69): ALDH3B1, GSTA2, UGT1A1, UGT2B15, ADH1A, GSTA5, CYP2C9, UGT2B4, MAOA, CYP2A6, GSTO2, UGT1A9, GSTK1, UGT1A7, CYP2E1, GSTM3, GSTM2, GSTM1, FMO5, MAOB, ALDH3B2, UGT2A3, UGT2B28, CYP1A2, FMO2, UGT1A8, CYP3A4, MGST3, CYP3A5, GSTA4, ADH1C, FMO4, UGT1A4, ADH7, AOX1, UGT2A2, ADH1B, CYP2C8, UGT2B17, GSTM5, CYP2C19, HPGDS, GSTM4, UGT1A5, FMO3, GSTA1, CYP2B6, ALDH3A1, GSTP1, UGT2B10, FMO1, GSTT2, CYP2D6, UGT1A6, GSTT1, UGT2B11, ADH5, UGT2A1, MGST1, GSTA3, UGT1A10, UGT1A3, UGT2B7, MGST2, ADH6, ADH4, GSTO1, GSTT2B, ALDH1A3

Column: 41598_2025_20307_MOESM1_ESM.xlsx-Table_S6-Drug_Metabolism_by_other_enzymes
Genes (46): UGT1A4, UGT2A3, CES1, UGT2B11, TK2, UCK1, UGT1A1, CES2, UCK2, UPP1, UGT1A9, GUSB, UGT1A3, UGT1A8, UMPS, CYP2A6, XDH, TK1, UGT2B15, UGT2B28, UGT2B10, UGT1A5, UGT1A7, GMPS, UGT2A1, IMPDH2, IMPDH1, UGT2B17, TPMT, UPP2, UGT1A10, NAT2, DPYD, UGT2B7, CDA, UGT2A2, DPYS, ITPA, UGT1A6, UPB1, UGT2B4, TYMP, NAT1, HPRT1, UCKL1, CYP3A4

Column: 41598_2025_20307_MOESM1_ESM.xlsx-Table_S6-Nature_metabolism_Hypoxia
Genes (15): CDKN3, TPI1, MIF, ADM, SLC2A1, TUBB6, LDHA, ENO1, VEGFA, ALDOA, ACOT7, NDRG1, MRPS17, PGAM1, P4HA1

Column: 41598_2025_20307_MOESM1_ESM.xlsx-Table_S6-Winter_hypoxia_signature
Genes (6): CA9, AK3, HK2, CCNG2, SLC2A1, VEGFA

Column: 41598_2025_20307_MOESM1_ESM.xlsx-Table_S6-Hu_hypoxia_signature
Genes (9): NDRG1, ANGPTL4, UCHL1, SLC16A3, RRAGD, ADM, VEGFA, GAL, FABP5

Column: 41598_2025_20307_MOESM1_ESM.xlsx-Table_S6-Molecular_Cancer_m6A
Genes (21): ALKBH5, YTHDF2, METTL14, LRPPRC, METTL3, RBM15, ZC3H13, VIRMA, FMR1, YTHDC1, YTHDC2, FTO, ELAVL1, WTAP, RBM15B, HNRNPC, HNRNPA2B1, CBLL1, IGF2BP1, YTHDF3, YTHDF1

Column: 41598_2025_20307_MOESM1_ESM.xlsx-Table_S6-MT_exosome
Genes (10): CTNNB1, GNA13, YWHAG, NCKAP1, CCT4, CLTC, ACTB, CFL1, YWHAQ, RDX

Column: 41598_2025_20307_MOESM1_ESM.xlsx-Table_S6-SR_exosome
Genes (5): HSPA1A, CD81, CD9, CD63, CD82

Column: 41598_2025_20307_MOESM1_ESM.xlsx-Table_S6-Positive_regulation_of_exosomal_secretion
Genes (13): SDC1, MYO5B, SNF8, PDCD6IP, SDCBP, STAM, SDC4, CHMP2A, ATP13A2, TSG101, HGS, SMPD3, VPS4A

Column: 41598_2025_20307_MOESM1_ESM.xlsx-Table_S6-Exosomal_secretion
Genes (5): STEAP3, RAB27A, TSG101, COPS5, RAB11A

Column: 41598_2025_20307_MOESM1_ESM.xlsx-Table_S6-Exosome_assembly
Genes (7): STAM, CD34, PDCD6IP, TSG101, SDCBP, SDC4, SDC1

Column: 41598_2025_20307_MOESM1_ESM.xlsx-Table_S6-Extracellular_vesicle_biogenesis
Genes (21): ARRDC4, CD34, PDCD6IP, ATP13A2, RAB11A, RAB27A, SDCBP, TSG101, ARRDC1, SDC4, STAM, SMPD3, MYO5B, HGS, VPS4B, SDC1, STEAP3, SNF8, CHMP2A, PRKN, COPS5

Column: 41598_2025_20307_MOESM1_ESM.xlsx-Table_S6-MC_Review_Exosome1
Genes (9): TSG101, ITGA1, HSPA1A, CD81, ITGB1, CD63, FLOT1, PDCD6IP, CD9

Column: 41598_2025_20307_MOESM1_ESM.xlsx-Table_S6-MC_Review_Exosome2
Genes (11): SYT7, PIKFYVE, STAT3, RAB27A, STK11, EGFR, RAB27B, UNC13D, PKM, EIF3C, CTTN

Column: 41598_2025_20307_MOESM1_ESM.xlsx-Table_S6-CMLS_Review_Exosome
Genes (31): RAB35, VPS4A, RAB5A, PLD2, ATP6V0A4, PDCD6IP, BST2, TSPAN8, RAB27A, VAT1, TSG101, PDLIM7, ATG7, DGKA, RAB27B, STAM, VAMP7, RALB, CHMP4C, ATG12, PKM, CD9, CD63, PIKFYVE, RAB2B, ARF6, CD82, YKT6, SNAP23, RALA, RAB9A

Column: 41598_2025_20307_MOESM1_ESM.xlsx-Table_S6-Ferroptosis
Genes (25): SLC7A11, GPX4, DPP4, CBS, CARS1, LPCAT3, FDFT1, GSS, CISD1, HMGCR, NFE2L2, FANCD2, MT1G, HDDC3, ATP5MC3, CS, ACSL4, SAT1, NCOA4, TP53, PTGS2, GLS2, TFRC, CHAC1, RPL8

Column: 41598_2025_20307_MOESM1_ESM.xlsx-Table_S6-EV_Cell_2020
Genes (23): JCHAIN, FLOT2, FN1, CD81, GSN, A2M, HSPA8, LGALS3BP, PDCD6IP, HSP90AB1, CD63, HSP90AA1, FLNA, FLOT1, MSN, HBB, ACTB, RAP1B, STOM, TSG101, PRDX2, B2M, CD9

Column: 41598_2025_20307_MOESM1_ESM.xlsx-Table_S6-CD4_c0_Tcm
Genes (50): ZFP36L2, ZFP36, EZR, PLP2, FOS, CXCR4, CDKN1A, SLC2A3, CRYBG1, S100A11, LMNA, GPR183, ARL4C, KLRB1, KLF6, TSC22D3, PIK3R1, CD55, GPR171, VIM, PTGER2, TNFAIP3, LYAR, MYADM, FOSB, FKBP11, IL7R, GLIPR1, TGFB1, CD69, TTC19, AQP3, TAGLN2, ANXA1, ADGRE5, PTGER4, RGCC, FAM177A1, FTH1, S100A10, ANXA2, TIMP1, AREG, MCL1, TOB1, CRIP1, JUND, NR4A2, KLF2, AHNAK

Column: 41598_2025_20307_MOESM1_ESM.xlsx-Table_S6-CD4_c1_Treg
Genes (48): CTLA4, GBP2, HPGD, GBP5, RGS1, SAT1, LAIR2, UGP2, NAMPT, TIGIT, HLA-DRB1, DUSP4, LAYN, MAGEH1, GADD45A, BATF, IL2RB, ICOS, TNFRSF4, CD27, TBC1D4, UCP2, GLRX, IKZF2, TNFRSF18, CARD16, HLA-A, TNFRSF1B, IL32, CTSC, TNFRSF9, PIM2, IFI6, ARID5B, RTKN2, CD7, STAM, ICA1, CCR8, DNPH1, PMAIP1, IL2RA, IL1R2, FOXP3, ENTPD1, HTATIP2, CD74, GK

Column: 41598_2025_20307_MOESM1_ESM.xlsx-Table_S6-CD4_c10_Tn_LEF1_ANKRD55
Genes (50): SERINC5, RIPOR2, MYC, LPAR6, TRAF3IP3, FCMR, ACTN1, TRABD2A, NOSIP, TXK, ANKRD55, TGFBR2, TMC8, CCR7, PLAC8, MCUB, SELENOH, FLT3LG, EIF3E, FHIT, ATP5MC2, IL6ST, ABLIM1, AIF1, LEF1, TCF7, TESPA1, ADD3, INPP4B, LDHB, TC2N, FYB1, MAML2, SELL, ARHGAP45, GIMAP7, KLF2, FOXP1, TXNIP, SCML4, TSHZ2, RASGRP2, DGKA, OXNAD1, TLE5, C1orf162, CAMK4, LDLRAP1, ATM, MAL

Column: 41598_2025_20307_MOESM1_ESM.xlsx-Table_S6-CD4_c11_Tisg
Genes (50): OAS3, PPM1K, UBE2L6, TRIM22, EIF2AK2, SAMD9L, PLSCR1, LAP3, TNFSF10, ISG15, IFIT3, IRF7, USP18, IFIT2, GBP4, OAS2, GBP1, IFI6, RSAD2, LGALS9, STAT1, MX2, PARP9, DRAP1, PARP14, SHFL, ISG20, GZMA, IFITM1, OASL, LY6E, IFI35, SP110, RNF213, IFI16, MX1, XAF1, EPSTI1, OAS1, DDX60L, IFI44, IFI27, CMPK2, SAMD9, HERC5, IFIT1, SLFN5, BST2, SP100, IFI44L

Column: 41598_2025_20307_MOESM1_ESM.xlsx-Table_S6-CD4_c2_Tn
Genes (16): GIMAP1, UBA52, CCR7, RACK1, TCF7, EIF3E, LEF1, SARAF, NBEAL1, EEF1G, NOSIP, TOMM7, SELL, RIPOR2, NOP53, EEF1B2

Column: 41598_2025_20307_MOESM1_ESM.xlsx-Table_S6-CD4_c3_Tfh
Genes (50): LAT, CORO1B, DUSP4, TOX, PTPRCAP, FABP5, RAB27A, PFN1, CD200, IL6ST, CHI3L2, GAPDH, H2AZ1, SMCO4, AHI1, SH2D1A, THADA, ZBED2, LAG3, GK, RNF19A, ATP5MC3, ITM2A, PDCD1, FKBP5, SRGN, PDE7B, TNFRSF18, CXCL13, BTLA, PGAM1, LIMS1, CPM, TOX2, MAF, PKM, ICA1, NR3C1, GPX1, NMB, PPP1CC, PTPN13, BBLN, CXCR5, CAV1, TNFRSF4, GNG4, TIGIT, PASK, NME1-NME2

Column: 41598_2025_20307_MOESM1_ESM.xlsx-Table_S6-CD4_c4_Tstr
Genes (50): EGR1, UBC, HSPA8, BTG2, UBB, CD69, HSPA6, CCL4, HSPA1A, DUSP1, IER2, KLF6, NR4A1, DNAJB6, AHSA1, IER5, TCP1, ATF3, HSPA1B, TNF, MRPL18, FOS, IFNG, CACYBP, DNAJA1, RGS2, HSP90AB1, SERPINH1, JUN, GADD45B, HSPE1, PPP1R15A, DNAJA4, HSPH1, DUSP2, NR4A2, CHORDC1, FOSB, HSP90AA1, DNAJB1, SERTAD1, HSPD1, FKBP4, NEU1, DNAJB4, BAG3, RHOB, ANXA1, HSPB1, ZFAND2A
